Gene lists read by software from the paper's tables and supplementary files (Rummagene). Names were converted to human gene symbols, whatever the organism studied; row order is not kept.

Genes (64): ABHD17A ACSBG2 ALYREF ANKRD46 ARID3A ATF6 B3GALNT1 BRINP3 C11orf58 C1orf146 CACNA2D3 COG2 DBF4B DCPS DOCK4 EIF3B FGFR1OP2 FYN GOLGA6L6 HELLS HIVEP3 HOXD1 HSF2 IBA57 IL17D KDELR2 KIAA0753 KIAA1958 KIRREL1 LHX4 LRRC27 MINDY2 MLLT10 NLGN1 NOSTRIN NR2C2 NRDC OTULIN PIGM PLXNC1 POLR2D PTTG1IP RAB21 RBBP4 REV3L RGS12 RHOBTB3 RNF139 SELENOP SND1 SRPX2 SRSF1 STK17B SVIP TMEM132B TNFRSF13C TNRC6C TRA2A TSLIG2 U2SURP VN1R1 XKR7 XPOT ZNF75A
Column: 1471-2164-15-S9-S7-S5.xlsx-Additional_file_5A-Unnamed_3
Caption: levels significantly correlate (Kendall's |τ| > 0.25) with the stage were found (Additional file **5A**)  Additional file 5lncRNAs with expression levels correlating with the disease stage. A. List of 164 lncRNAprobe sets associated with neuroblastoma progression. B. NcRNA gene expression signature for discriminating aggressive (stage III-IV) from not agressive (stage I-II) neuroblastoma. C.Predictive power of the 159 ncRNA gene expression signature for classification of neuroblastoma tumors into aggressive (stages III-IV) and low-aggressive (stage I-II) cases. D. NcRNA gene expression signature for discriminating primary neuroblastoma tumors of patients with relapse vs. tumors of patients without relapse. E. Predictive power of the 159 ncRNA gene expression signature for classification of neuroblastoma tumors into aggressive (stages III-IV) and low-aggressive (stage I-II) cases. F. The 159 ncRNAs of the PAM signature for separating high- and low- aggressive forms of neuroblastoma form 2 major clusters. G. 159 lncRNAs are associated with neuroblastoma progression  Click here for file

Genes (81): ADAM11 ADCY3 AGO2 ANKH ARHGDIA ARIH1 ATP8B1 B3GALNT1 B4GALT3 BLTP3B BRD8 CCDC88A CCM2L CCNI CEP83 CNTLN COL28A1 DCAF7 DPF3 EDNRA FAHD2A FAM184B FANCC FBRSL1 FNBP4 FOXO3 FUT8 GFOD1 GJC2 GLMN GTF3C4 GUCY1A2 HIVEP3 LMBRD2 LRRC27 MAP4K3 MED31 MELTF MORF4L2 MSI2 MYO9A NME9 PBRM1 PDE5A PDE8A PIK3C2A POLR1E PPM1K RAB12 RAB33B RABL6 RBM26 SERINC1 SETD2 SHISA8 SLC30A4 SLC30A7 SLC38A9 SLC39A10 SMIM14 ST3GAL4 SYNC SYTL4 TBC1D16 TBK1 TCF7L2 TIGD7 TM7SF3 TSEN54 UBE2D3 UBE2H UQCC1 VEZF1 WDR4 ZG16B ZNF101 ZNF35 ZNF391 ZNF585A ZNF749 ZNF827
Column: 1471-2164-15-S9-S7-S5.xlsx-Additional_file_5A-Unnamed_4

Genes (62): ABHD17A ACSBG2 ALYREF ANKRD46 ARID3A B3GALNT1 BRINP3 C11orf58 C1orf146 COG2 DBF4B DCPS DOCK4 EIF3B FGFR1OP2 FYN GOLGA6L6 HELLS HIVEP3 HOXD1 HSF2 IBA57 IL17D KDELR2 KIAA0753 KIAA1958 KIRREL1 LHX4 LRRC27 MINDY2 MLLT10 NLGN1 NOSTRIN NR2C2 NRDC OTULIN PIGM PLXNC1 POLR2D PTTG1IP RAB21 RBBP4 REV3L RGS12 RHOBTB3 RNF139 SELENOP SND1 SRPX2 SRSF1 STK17B SVIP TMEM132B TNFRSF13C TNRC6C TRA2A TSLIG2 U2SURP VN1R1 XKR7 XPOT ZNF75A
Column: 1471-2164-15-S9-S7-S5.xlsx-Additional_file_5F-Unnamed_4

Genes (79): ADAM11 ADCY3 AGO2 ANKH ARHGDIA ARIH1 ATP8B1 B3GALNT1 B4GALT3 BLTP3B BRD8 CCDC88A CCM2L CCNI CEP83 CNTLN COL28A1 DCAF7 DPF3 FAHD2A FAM184B FANCC FBRSL1 FNBP4 FOXO3 FUT8 GFOD1 GJC2 GLMN GTF3C4 GUCY1A2 HIVEP3 LRRC27 MAP4K3 MED31 MELTF MORF4L2 MSI2 MYO9A NME9 PBRM1 PDE5A PDE8A PIK3C2A POLR1E PPM1K RAB12 RAB33B RABL6 RBM26 SERINC1 SETD2 SHISA8 SLC30A4 SLC30A7 SLC38A9 SLC39A10 SMIM14 ST3GAL4 SYNC SYTL4 TBC1D16 TBK1 TCF7L2 TIGD7 TM7SF3 TSEN54 UBE2D3 UBE2H UQCC1 VEZF1 WDR4 ZG16B ZNF101 ZNF35 ZNF391 ZNF585A ZNF749 ZNF827
Column: 1471-2164-15-S9-S7-S5.xlsx-Additional_file_5F-Unnamed_5

Genes (53): ADAMTS3 AFAP1L1 AMDHD2 ANG ATF6B BCL11A CAMK1G CBLN2 CCL20 CNR1 CPA4 CREM CX3CL1 DDX19A EBI3 GDF15 GDPD4 GET3 GLB1L2 H2AC6 HINT3 IQGAP3 LOX LRRC73 MAGEA9B PDLIM4 PGAM2 PROX1 PTGS1 PYROXD1 RAB26 RIPK4 S100A1 S100A3 SIRT2 SLC35F1 SMCHD1 SNN SOCS7 SPATA18 TGDS TMEM215 TMEM86A TNF TNNC1 TSPAN2 TTC28 VIPR1 VTN ZNF304 ZNF324B ZNF467 ZNF641
Column: 1471-2164-15-S9-S7-S12.xls-Sheet1-Data_source_-
Caption: differentially regulated genes, among them 43 were up-regulated and 53 were down-regulated (Additional file **12**)  Additional file 12List of 96 genes differentially regulated by HOXD-AS1 knock-down  Click here for file

Genes (51): ADAMTS3 AFAP1L1 AMDHD2 ANG ATF6B BCL11A CAMK1G CBLN2 CCL20 CNR1 CPA4 CREM CX3CL1 DDX19A GDF15 GDPD4 GET3 GLB1L2 H2AC6 HINT3 IQGAP3 LOX MAGEA9B PDLIM4 PGAM2 PROX1 PTGS1 PYROXD1 RAB26 RIPK4 S100A1 S100A3 SIRT2 SLC35F1 SMCHD1 SNN SOCS7 SPATA18 TGDS TMEM215 TMEM86A TNF TNNC1 TSPAN2 TTC28 VIPR1 VTN ZNF304 ZNF324B ZNF467 ZNF641
Column: 1471-2164-15-S9-S7-S12.xls-Sheet1-HOXD-AS1_KD

Genes (11): ADAMTS3 ANG BCL11A CREM GDF15 S100A3 SIRT2 TNNC1 VIPR1 VTN ZNF467
Column: 1471-2164-15-S9-S7-S17.xlsx-Sheet1-Transcript_name_Gene_ID
Caption: PCR Kit (Qiagen). The primers used throughout this study are listed in Additional file **17**  Additional file 17Primer list  Click here for file

Genes (15): ADAMTS3 ATF6B CNR1 CREM MAGEA9B PROX1 PTGS1 SLC35F1 SMCHD1 SNN TMEM86A TSPAN2 TTC28 VIPR1 ZNF304
Column: 1471-2164-15-S9-S7-S14.xls-Additional_file_14A-12_of_the_16_relapse-significant_gene_targets_of_HOXD-AS1_belong_to_RA_pathway
Caption: of these 16 genes were previously reported to respond to RA treatment (Additional file **14A**)  Additional file 14HOXD-AS1 target genes involved in NB progression. A. 12 of the 16 relapse-significant gene targets of HOXD-AS1 belong to RA pathway. B. HOXD-AS1 target genes, whose expression forms a signature discriminating between relapsing and not relapsing neuroblastoma tumors C. Predictive power of the 98 HOXD-AS1 target genes expression signature for classification of neuroblastoma tumors into relapsing and not relapsing cases  Click here for file

Paper: PMC4290621
